Paper: PMC10256844
Source: Rummagene, which extracts columns of genes from supplementary tables. Genes are given as human symbols even where the study used another organism, and not in the table's order.

Column: 41598_2023_Article_36210.pdf-2-Gene; 41598_2023_Article_36210.nxml--Gene
Caption: RNeasy Plus Mini kit (Qiagen) following the supplier’s instructions. RNA was quantified with a NanoDrop-**2**  Primer listGAPDHLAMA1LAMA2MMP2IGFBP2CXCR4
Genes (6): CXCR4 GAPDH IGFBP2 LAMA1 LAMA2 MMP2
